Paper: PMC3351555
Gene lists read by software from the paper's tables and supplementary files (Rummagene). Names were converted to human gene symbols, whatever the organism studied; row order is not kept.

Column: v1.xml-Table_6-Locus
Genes (27): AHI1, AKT1, CCKAR, CMYA5, DAOA, DISC1, DRD2, DRD4, DTNBP1, GABRB2, H2BC11, HTR2A, MDGA1, MTHFR, NOTCH4, NRG1, NRGN, PDE4B, PGBD1, PPP3CC, PRSS16, RELN, RGS4, RPP21, TCF4, TPH1, ZNF804A
